Gene lists read by software from the paper's tables and supplementary files (Rummagene). Names were converted to human gene symbols, whatever the organism studied; row order is not kept.

Genes (15): GPT MFN2 GPT2 SLC7A8 SLC1A5 SLC6A19 SLC6A14 OPA1 GOT2 UCP3 GLS MFN1 GLUD1 SLC7A5 GOT1
Column: metabolites-12-00405.nxml--Oligos
Caption: was digested with DNAse to avoid genomic DNA interference. Primer sequences are reported in **Table 2**  Primers used for Real-Time PCRCyADRP1GOT1GOT2GOT2-ChIPGLSGLUDGPTGPT2GSMFN1MFN2mtND-1OPA1PGC1-αRNAasePSLC1A5SLC6A14SLC6A19SLC7A5SLC7A8UCP3

Paper: PMC9145723
